Paper: PMC9880895 (part 2 of 3)
Source: Rummagene, which extracts columns of genes from supplementary tables. Genes are given as human symbols even where the study used another organism, and not in the table's order.

Column: mmc6.xlsx-quantified_proteins_secreted-The_total_secreted_proteins_quantified_in_hRPE_cells_Data_related_to_Figure_2A; mmc6.xlsx-secreted_mRNA_predicted-The_total_secreted_proteins_quantified_in_hRPE_cells_Data_related_to_Figure_S2F
Caption: Supplementary Table S2Quantitative proteomic profiling of the hRPE intra-cellular and secreted proteins
Genes (2362): A2M, A4GALT, AAMDC, AAMP, AARS1, ABCC1, ABCE1, ABCF1, ABHD10, ABHD14A, ABHD14B, ABI1, ABI3BP, ABR, ABRACL, ACAA2, ACACA, ACADVL, ACAN, ACAT2, ACBD3, ACE, ACIN1, ACLY, ACO1, ACO2, ACOT7, ACP1, ACP2, ACP5, ACTN1, ACTN4, ACTR10, ACTR1A, ACTR1B, ACTR2, ACTR3, ACVR1, ACY1, ACYP1, ADA, ADAM10, ADAM15, ADAM17, ADAM19, ADAM9, ADAMTS1, ADAMTS12, ADAMTS3, ADAMTS5, ADAMTS7, ADAMTSL1, ADAMTSL3, ADD1, ADD3, ADGRG6, ADGRL1, ADH5, ADI1, ADK, ADO, ADPRS, ADRM1, ADSL, ADSS2, AEBP1, AFDN, AGA, AGFG1, AGL, AGRN, AGT, AHCY, AHNAK, AHNAK2, AHSA1, AIDA, AIFM1, AIMP1, AIMP2, AIP, AK1, AK2, AK3, AKAP12, AKAP9, AKR1A1, AKR1B1, AKR1B10, AKT1, ALAD, ALCAM, ALDH16A1, ALDH1A1, ALDH1A3, ALDH7A1, ALDH9A1, ALDOA, ALDOC, AMDHD2, AMIGO2, AMPD2, ANG, ANGPTL2, ANGPTL4, ANGPTL7, ANK2, ANKFY1, ANKRD13A, ANP32A, ANP32B, ANP32E, ANTXR1, ANXA1, ANXA11, ANXA3, ANXA4, ANXA5, ANXA6, ANXA7, AP1B1, AP1G1, AP1M1, AP2A1, AP2A2, AP2B1, AP2M1, AP2S1, AP3B1, AP3D1, APEH, APEX1, API5, APLP1, APLP2, APOB, APOE, APP, APPL1, APRT, ARCN1, ARF6, ARFGAP1, ARFGAP2, ARFGEF1, ARFIP1, ARHGAP1, ARHGAP17, ARHGAP18, ARHGDIA, ARHGEF1, ARHGEF18, ARHGEF7, ARIH1, ARIH2, ARL2BP, ARL3, ARL6IP5, ARPC1A, ARPC1B, ARPC2, ARPC3, ARPC4, ARPC5, ARPC5L, ARRDC1, ARSA, ARSB, ASAH1, ASH1L, ASL, ASMTL, ASNS, ASPH, ASS1, ATF6B, ATG7, ATIC, ATL3, ATOX1, ATP1A1, ATP1B1, ATP1B3, ATP2B4, ATP5F1B, ATP5F1D, ATP5IF1, ATP6AP1, ATP6AP2, ATP6V0D1, ATP6V1A, ATP6V1B2, ATP6V1C1, ATP6V1D, ATP6V1G1, ATP6V1H, ATRN, ATXN10, ATXN2L, AXL, AZGP1, B2M, B3GAT3, B3GNT2, B3GNT9, B4GALT1, B4GALT4, B4GALT5, B4GALT7, BABAM1, BAG2, BAG3, BAIAP2, BANF1, BASP1, BAX, BCAM, BCAP31, BCAT1, BCAT2, BCHE, BCL2L13, BDH2, BGN, BICD2, BID, BIN1, BKGD, BLMH, BLVRA, BLVRB, BMP1, BMP2, BMP4, BMPER, BOD1L1, BPGM, BPNT1, BPNT2, BRCC3, BRK1, BROX, BSG, BST1, BTD, BTF3, BUB3, BZW1, BZW2, C11orf68, C19orf33, C1GALT1C1, C1QBP, C1QL1, C1QTNF3, C1QTNF5, C1R, C1RL, C1S, C3, C4A, C4B, C5orf15, CA11, CA12, CA13, CA2, CA9, CAB39, CACHD1, CACNA2D1, CACYBP, CAD, CADM1, CADM3, CADM4, CALD1, CALR, CALU, CAMK2D, CAND1, CANT1, CANX, CAP1, CAP2, CAPG, CAPN1, CAPN2, CAPNS1, CAPRIN1, CAPS, CAPZA1, CAPZA2, CAPZB, CARM1, CARS1, CASP14, CASP3, CAST, CAT, CAV1, CAVIN1, CBR1, CBR3, CBS, CBX1, CBX3, CBX5, CCAR2, CCBE1, CCDC124, CCDC134, CCDC158, CCDC22, CCDC25, CCDC50, CCDC6, CCDC80, CCDC93, CCL2, CCL7, CCN1, CCN2, CCS, CCT2, CCT3, CCT4, CCT5, CCT6A, CCT7, CCT8, CD109, CD14, CD151, CD248, CD276, CD2AP, CD320, CD44, CD46, CD47, CD55, CD59, CD63, CD81, CD82, CD9, CD99, CD99L2, CDC34, CDC37, CDC42, CDC42BPB, CDCP1, CDH11, CDH13, CDH2, CDH4, CDH6, CDK5RAP3, CDKN2A, CDV3, CEMIP, CEP170, CERT1, CFB, CFH, CFI, CFL1, CFL2, CGREF1, CHCHD4, CHI3L1, CHI3L2, CHID1, CHMP1A, CHMP2A, CHMP4B, CHMP5, CHORDC1, CHPF, CHRDL1, CHST11, CHST14, CHST3, CIAO1, CIAPIN1, CIRBP, CKAP4, CKAP5, CKB, CLEC11A, CLEC3B, CLIC1, CLIC4, CLIC6, CLIP1, CLIP2, CLMP, CLN5, CLSTN1, CLSTN2, CLSTN3, CLTA, CLTB, CLTC, CLU, CLUH, CMBL, CMPK1, CNBP, CNDP2, CNN2, CNN3, CNOT12, CNPY2, CNPY3, CNTN3, CNTN6, COA6, COL11A1, COL12A1, COL14A1, COL18A1, COL1A1, COL1A2, COL3A1, COL4A1, COL4A2, COL4A5, COL5A1, COL5A2, COL6A1, COL6A2, COL6A3, COL7A1, COL8A1, COL8A2, COLGALT1, COMP, COPA, COPB1, COPB2, COPE, COPG1, COPRS, COPS2, COPS3, COPS4, COPS5, COPS6, COPS7B, COPS8, COPZ1, CORO1B, CORO1C, COTL1, COX16, CP, CPA4, CPD, CPE, CPNE3, CPOX, CPPED1, CPQ, CPSF6, CPVL, CPZ, CRABP2, CRELD1, CRELD2, CRIM1, CRIP2, CRK, CRKL, CROCC, CRTAP, CRYAB, CRYZ, CRYZL1, CS, CSDE1, CSE1L, CSF1, CSK, CSMD2, CSPG4, CSRP1, CSRP2, CST3, CST6, CSTB, CSTF2, CTBP2, CTBS, CTH, CTHRC1, CTNNA1, CTNNB1, CTNNBL1, CTNND1, CTPS1, CTSA, CTSB, CTSC, CTSD, CTSF, CTSH, CTSK, CTSL, CTSO, CTSV, CTSZ, CTTN, CUL1, CUL2, CUL3, CUL4B, CUTA, CXADR, CXCL1, CXCL12, CXCL3, CXCL5, CXCL6, CXCL8, CYB5R3, CYCS, CYFIP1, CYRIB, CYSTM1, CZIB, DAB2, DAG1, DAP, DARS1, DAZAP1, DBI, DBN1, DBNL, DCBLD1, DCBLD2, DCD, DCN, DCPH1, DCPS, DCTD, DCTN1, DCTN2, DCTN3, DCTN4, DCTPP1, DCUN1D1, DDAH1, DDAH2, DDB1, DDB2, DDI2, DDRGK1, DDX1, DDX39B, DDX3X, DDX46, DDX6, DEK, DENND2A, DENR, DERA, DFFA, DGCR2, DHX15, DHX9, DIABLO, DIAPH1, DIP2B, DIS3, DIS3L2, DKC1, DKK1, DKK3, DLD, DLG1, DLGAP4, DLST, DNAJA2, DNAJB11, DNAJB4, DNAJC10, DNAJC3, DNAJC8, DNAJC9, DNASE2, DNM1L, DNM2, DNMT1, DNPEP, DNPH1, DPP3, DPP4, DPP7, DPP9, DPY30, DPYSL2, DPYSL3, DR1, DSC2, DSC3, DSG1, DSG2, DSP, DST, DSTN, DTD1, DUSP3, DUT, DYNC1H1, DYNC1I2, DYNC1LI1, DYNC1LI2, DYNLL1, ECH1, ECHS1, ECI1, ECM1, ECM2, ECPAS, EDA2R, EDF1, EDIL3, EEA1, EEF1B2, EEF1D, EEF1E1, EEF1G, EEF2, EEF2K, EFEMP1, EFEMP2, EFHD2, EFNA1, EFNA5, EFNB1, EFNB2, EFTUD2, EGFR, EHBP1L1, EHD1, EHD2, EIF2A, EIF2B1, EIF2B2, EIF2B5, EIF2S1, EIF2S2, EIF3A, EIF3B, EIF3D, EIF3E, EIF3F, EIF3G, EIF3H, EIF3I, EIF3J, EIF3K, EIF3L, EIF3M, EIF4A1, EIF4A2, EIF4A3, EIF4B, EIF4E, EIF4E2, EIF4EBP1, EIF4G1, EIF4G2, EIF4G3, EIF4H, EIF5B, EIF6, EIPR1, ELAVL1, ELOB, ELOC, EMILIN1, EML1, EML2, EML4, ENAH, ENDOD1, ENG, ENO1, ENO2, ENOPH1, ENPP2, ENSA, ENTPD6, EOGT, EPB41L1, EPB41L2, EPB41L3, EPDR1, EPHA2, EPHA4, EPHA5, EPHB2, EPHB4, EPHX1, EPRS1, EPS15, EPS15L1, EPYC, ERAP1, ERAP2, ERBIN, ERC1, ERH, ERICH5, ERLEC1, ERO1A, ERP29, ERP44, ESD, ESM1, ESYT1, ETF1, ETHE1, EVA1A, EVA1B, EWSR1, EXOC2, EXT1, EXT2, EXTL2, EZR, F13A1, F3, FABP3, FABP5, FAF1, FAH, FAHD1, FAM107B, FAM114A1, FAM20B, FAM20C, FAM234A, FAM3C, FAP, FARP1, FARSA, FARSB, FAS, FASN, FAT1, FAT3, FAT4, FBLN1, FBLN2, FBLN5, FBLN7, FBN1, FBN2, FBXO2, FDPS, FERMT2, FGF7, FGFR1, FGFRL1, FGL2, FH, FHL1, FHL2, FHL3, FIBIN, FKBP10, FKBP1A, FKBP2, FKBP3, FKBP4, FKBP5, FKBP7, FKBP9, FLII, FLNA, FLNB, FLNC, FLOT1, FLOT2, FLRT2, FLRT3, FLT1, FMOD, FN1, FNDC1, FNTA, FRAS1, FSCN1, FST, FSTL1, FSTL3, FTH1, FUBP1, FUCA1, FUCA2, FURIN, FUS, FUT8, FXN, FXR1, FYCO1, FZD6, G3BP1, G3BP2, G6PD, GAA, GALC, GALE, GALM, GALNS, GALNT1, GALNT10, GALNT12, GALNT13, GALNT18, GALNT2, GALNT5, GALNT7, GANAB, GAP43, GAPDH, GART, GAS1, GAS6, GASK1B, GATD1, GBA1, GBE1, GBP1, GBP2, GCLC, GCLM, GCN1, GCNT1, GCSH, GDF11, GDF6, GDI1, GDI2, GET3, GFPT1, GFRA1, GFUS, GGACT, GGCT, GGH, GIGYF2, GINM1, GIPC1, GJA1, GLA, GLB1, GLCE, GLG1, GLIPR2, GLO1, GLOD4, GLRX3, GLTP, GLUL, GM2A, GMDS, GMFB, GMPR2, GMPS, GNA11, GNAI1, GNAI2, GNAI3, GNAQ, GNAS, GNB1, GNB2, GNB4, GNG12, GNPDA1, GNPDA2, GNPNAT1, GNPTG, GNS, GOLGA3, GOLGB1, GOLIM4, GOLM1, GOLM2, GOPC, GORASP2, GOT1, GOT2, GPC1, GPC4, GPC6, GPHN, GPI, GPNMB, GPRC5A, GPRC5C, GPS1, GPX1, GPX3, GPX4, GRB2, GRHPR, GRN, GRPEL1, GRWD1, GSDME, GSN, GSPT1, GSR, GSS, GSTK1, GSTM2, GSTM3, GSTO1, GSTP1, GSTT1, GTF2F1, GTF2I, GUK1, GUSB, GYG1, GYS1, H1-10, H1-5, H4C1, H6PD, HABP2, HADH, HAGH, HAPLN1, HAPLN3, HARS1, HAS2, HDDC2, HDGF, HDGFL2, HDGFL3, HDHD2, HDLBP, HEBP1, HEBP2, HECTD1, HERC4, HEXA, HEXB, HEXIM1, HGF, HGS, HHIPL1, HIBADH, HIBCH, HIKESHI, HINT1, HK1, HLA-A, HLA-C, HLA-G, HMBS, HMCN1, HMGA1, HMGA2, HMGB2, HMGB3, HMGN1, HMGN2, HMGN3, HMGN4, HMGN5, HMOX1, HNMT, HNRNPA0, HNRNPA2B1, HNRNPA3, HNRNPAB, HNRNPC, HNRNPD, HNRNPDL, HNRNPF, HNRNPK, HNRNPL, HNRNPM, HNRNPR, HNRNPU, HNRNPUL1, HNRNPUL2, HOMER3, HPD, HPF1, HPRT1, HS6ST1, HSBP1, HSP90AA1, HSP90AB1, HSP90B1, HSPA13, HSPA4, HSPA4L, HSPA5, HSPA8, HSPA9, HSPB1, HSPBP1, HSPD1, HSPE1, HSPG2, HSPH1, HTATSF1, HTRA1, HUWE1, HYDIN, HYI, HYOU1, HYPK, IAH1, IARS1, ICAM1, IDE, IDH1, IDI1, IDS, IDUA, IFI30, IFT25, IGBP1, IGF2, IGF2R, IGFALS, IGFBP2, IGFBP3, IGFBP4, IGFBP5, IGFBP6, IGFBP7, IGSF8, IKBKG, IL18, IL1RAP, IL6, IL6ST, IL7R, ILF2, ILF3, IMPA1, IMPDH2, INF2, INHBA, IPMK, IPO4, IPO5, IPO7, IPO9, IQGAP1, IRGQ, ISG15, ISLR, ISOC1, IST1, ISYNA1, ITFG1, ITGA1, ITGA2, ITGA3, ITGA4, ITGA5, ITGA6, ITGA7, ITGAV, ITGB1, ITGB5, ITGB6, ITGBL1, ITIH5, ITM2B, IVL, IWS1, JAG1, JAM3, JMJD8, JPT1, JUP, KARS1, KATNAL2, KAZALD1, KBTBD11, KCTD12, KHSRP, KIAA1143, KIF5B, KIFBP, KIRREL1, KIT, KLC1, KLHDC4, KLK10, KLK11, KLKB1, KPNA2, KPNA3, KPNA4, KPNA6, KPNB1, KRT18, KTN1, KYAT3, L1CAM, L3HYPDH, LACTB2, LAGE3, LAMA1, LAMA2, LAMA3, LAMA4, LAMA5, LAMB1, LAMB2, LAMC1, LAMC2, LAMP1, LAMP2, LAMTOR3, LANCL1, LANCL2, LAP3, LARP1, LARS1, LASP1, LAYN, LCN2, LDHA, LDHB, LDLR, LGALS1, LGALS3, LGALS3BP, LGI1, LGMN, LHPP, LIF, LIMA1, LIMCH1, LIPA, LMAN1, LMAN2, LMNA, LMNB1, LMNB2, LMO7, LMOD1, LNPEP, LOX, LOXL1, LOXL2, LOXL3, LPP, LRATD2, LRBA, LRP1, LRP1B, LRP8, LRPAP1, LRPPRC, LRRC17, LRRC47, LRRC59, LRRFIP1, LRRFIP2, LRRN1, LRSAM1, LSM12, LSM8, LTA4H, LTBP1, LTBP2, LTBP3, LTBP4, LTBR, LUC7L2, LUC7L3, LUM, LXN, LY96, LYPD6B, LYPLA1, LYPLA2, M6PR, MACF1, MAGED2, MAMDC2, MAN1A1, MAN1B1, MAN1C1, MAN2A1, MAN2A2, MAN2B1, MAN2B2, MANBA, MANF, MAP1A, MAP1B, MAP1S, MAP2K1, MAP4, MAP7D1, MAPK1, MAPK14, MAPRE1, MAPRE2, MARCKS, MARCKSL1, MASP1, MAT2A, MAT2B, MATN2, MATN3, MATR3, MBTPS1, MCAM, MCFD2, MCM2, MCM3, MCM4, MCM5, MCM6, MCM7, MDH1, MDH2, MDK, ME1, ME2, MEGF6, MEGF8, MELTF, MEMO1, MESD, MET, METAP1, METAP2, METRN, METRNL, MFAP2, MFAP4, MFAP5, MFGE8, MGAT1, MGAT2, MGAT4B, MGAT5, MGP, MIA3, MICA, MICAL1, MIEN1, MIF, MILR1, MINDY3, MINPP1, MIX23, MLEC, MMP1, MMP11, MMP14, MMP15, MMP2, MMP3, MNS1, MOB4, MOXD1, MPI, MPRIP, MRC2, MRE11, MRTO4, MSN, MSRA, MSRB3, MTAP, MTDH, MTHFD1, MTPN, MTR, MVD, MVP, MXRA5, MXRA7, MXRA8, MYDGF, MYEF2, MYG1, MYH10, MYH14, MYH9, MYL6, MYL9, MYLK, MYO1C, MYOF, NAA10, NAA15, NAA25, NAA50, NACA, NADSYN1, NAE1, NAGA, NAGK, NAGLU, NAMPT, NANS, NAP1L1, NAP1L4, NAPA, NARS1, NASP, NAXE, NBL1, NCBP1, NCDN, NCKAP1, NDNF, NDRG1, NDST1, NDST2, NECAP2, NECTIN2, NEDD4L, NEDD8, NEFM, NEGR1, NEK9, NELL2, NENF, NEO1, NES, NEU1, NEXN, NF2, NFASC, NHERF1, NHLRC2, NIBAN2, NID1, NID2, NIF3L1, NIPSNAP3A, NIT2, NLGN2, NLN, NME1, NME2, NME3, NMI, NMT1, NOAZFP, NOG, NOLC1, NONO, NOP56, NOTCH2, NOTCH3, NPC1, NPC2, NPEPL1, NPEPPS, NPLOC4, NPM1, NPPB, NPR3, NPTX2, NPTXR, NQO1, NQO2, NRBP1, NRDC, NRG1, NRP1, NRP2, NSF, NSFL1C, NSUN2, NT5C2, NT5DC1, NT5E, NTM, NTN4, NTNG1, NUBP1, NUCB1, NUCB2, NUCKS1, NUCLEOLIN, NUDC, NUDT1, NUDT2, NUDT21, NUDT3, NUDT4, NUDT5, NUDT9, NUMA1, NUP93, NUTF2, NXN, OAF, OGA, OGFOD3, OGFR, OGN, OLA1, OLFM1, OLFML2A, OLFML2B, OLFML3, OPTN, OS9, OSBP, OSMR, OSTF1, OTUB1, OVCA2, OXCT1, OXSR1, P3H1, P3H2, P3H3, P3H4, P4HA1, P4HA2, P4HB, P4HTM, PA2G4, PABPC4, PABPN1, PACS1, PACSIN2, PAFAH1B1, PAFAH1B2, PAFAH1B3, PAICS, PAIP1, PAK1, PAK2, PALLD, PALM, PALM2AKAP2, PAM, PAMR1, PAPOLA, PAPPA, PAPSS2, PARK7, PARP1, PARVA, PAWR, PAXX, PBDC1, PBXIP1, PCBD1, PCBD2, PCBP1, PCBP2, PCDH1, PCDH10, PCDH7, PCDHGB5, PCDHGC3, PCLO, PCMT1, PCNA, PCNP, PCOLCE, PCOLCE2, PCSK1N, PCSK9, PCYT2, PDAP1, PDCD4, PDCD5, PDCD6, PDCD6IP, PDCL3, PDE1C, PDE5A, PDE6D, PDGFC, PDGFD, PDGFRA, PDGFRB, PDGFRL, PDIA3, PDIA4, PDIA6, PDLIM1, PDLIM2, PDLIM4, PDLIM5, PDLIM7, PDS5B, PDXK, PEA15, PEBP1, PEF1, PENK, PEPD, PEX19, PFAS, PFDN1, PFDN2, PFDN4, PFDN5, PFDN6, PFKL, PFKP, PFN2, PGAM1, PGD, PGGT1B, PGK1, PGK2, PGLS, PGM1, PGM2, PGM2L1, PGM3, PGM5, PGP, PGRMC1, PGRMC2, PHF5A, PHGDH, PHLDB1, PHPT1, PHYHD1, PI16, PI3, PICALM, PIK3IP1, PIN1, PIN4, PIP4K2C, PITHD1, PITPNA, PITPNB, PITRM1, PKD1, PKM, PLA2G15, PLAA, PLAT, PLAU, PLAUR, PLBD2, PLCB3, PLCB4, PLCD1, PLCG1, PLD3, PLEC, PLIN3, PLOD1, PLOD2, PLOD3, PLP2, PLPBP, PLRG1, PLS1, PLS3, PLSCR3, PLTP, PLXDC2, PLXNB1, PLXNB2, PLXNB3, PML, PNP, PNPO, PODN, PODXL2, POFUT1, POFUT2, POGLUT2, POGLUT3, POLE3, POLR2H, POSTN, PPA1, PPA2, PPIA, PPIB, PPIC, PPIE, PPIF, PPIH, PPIL1, PPIL3, PPIL4, PPL, PPM1A, PPM1F, PPM1G, PPME1, PPP1CA, PPP1CB, PPP1CC, PPP1R12A, PPP1R14B, PPP1R18, PPP1R7, PPP2CB, PPP2R1A, PPP2R2A, PPP2R5D, PPP3CA, PPP3R1, PPP4C, PPP4R1, PPP4R2, PPP5C, PPP6C, PPP6R3, PPT1, PRCP, PRDX1, PRDX2, PRDX3, PRDX4, PRDX5, PRDX6, PRELP, PREP, PREPL, PRG4, PRKAR1A, PRKAR2A, PRKCSH, PRKDC, PRMT1, PRMT5, PRNP, PROCR, PROS1, PRPF19, PRRC2C, PRSS23, PSAP, PSAT1, PSG1, PSG3, PSG4, PSG5, PSG9, PSIP1, PSMA1, PSMA2, PSMA3, PSMA4, PSMA5, PSMA6, PSMA7, PSMB1, PSMB10, PSMB2, PSMB3, PSMB4, PSMB5, PSMB6, PSMB7, PSMB8, PSMB9, PSMC1, PSMC2, PSMC3, PSMC4, PSMC5, PSMC6, PSMD1, PSMD10, PSMD11, PSMD12, PSMD13, PSMD14, PSMD2, PSMD3, PSMD4, PSMD5, PSMD6, PSMD7, PSMD8, PSMD9, PSME1, PSME2, PSME3, PSME3IP1, PSMF1, PSMG1, PSMG2, PSPC1, PSPH, PTBP1, PTER, PTGDS, PTGES3, PTGFRN, PTGR1, PTHLH, PTK7, PTMA, PTMS, PTN, PTPA, PTPN11, PTPRF, PTPRG, PTPRJ, PTPRK, PTPRM, PTPRS, PTRHD1, PTS, PTX3, PUDP, PUF60, PURA, PURB, PVR, PWP1, PXDN, PXN, PYCARD, PYGB, PYGL, PYM1, QDPR, QNG1, QPCT, QPRT, QSOX1, QSOX2, RAB10, RAB13, RAB14, RAB1A, RAB21, RAB35, RAB5B, RAB5C, RAB7A, RABEP1, RABEP2, RABGAP1, RABGGTA, RABGGTB, RACK1, RAD23A, RAD23B, RAD50, RAI14, RALA, RAN, RANBP1, RANBP3, RANGAP1, RAP1B, RAP1GDS1, RARRES1, RARRES2, RARS1, RBBP4, RBBP7, RBBP9, RBM12, RBM3, RBM8A, RBP1, RBX1, RCC2, RCN1, RCN2, RCN3, RDX, RECK, RECQL, REEP5, RELN, REXO2, RFTN1, RGMB, RGS10, RHOA, RIC8A, RIDA, RMDN1, RMDN3, RNASE4, RNASET2, RNF213, RNH1, RNMT, RNPEP, RO60, ROBO1, ROCK1, ROCK2, ROR1, RP2, RPA1, RPA2, RPE, RPGRIP1, RPL10A, RPL11, RPL12, RPL13, RPL15, RPL17, RPL18, RPL18A, RPL19, RPL21, RPL22, RPL23, RPL23A, RPL24, RPL27, RPL28, RPL29, RPL3, RPL30, RPL31, RPL32, RPL34, RPL35A, RPL36, RPL4, RPL5, RPL6, RPL7, RPL7A, RPL8, RPLP1, RPLP2, RPS11, RPS12, RPS13, RPS14, RPS15A, RPS16, RPS17, RPS18, RPS19, RPS2, RPS20, RPS21, RPS23, RPS25, RPS28, RPS3, RPS3A, RPS5, RPS6, RPS7, RPS8, RPS9, RPSA, RRAS, RRAS2, RRBP1, RRM1, RRM2B, RRP9, RSL1D1, RSU1, RTCB, RTN1, RTN4, RTRAF, RUFY1, RUVBL1, RUVBL2, RWDD1, S100A10, S100A11, S100A13, S100A16, S100A2, S100A6, S100A8, SACS, SAE1, SAFB, SARNP, SBDS, SBSN, SBSPON, SCARB2, SCARF2, SCFD1, SCG2, SCG5, SCP2, SCRN1, SCRN2, SCRN3, SCUBE3, SCYL1, SDC1, SDC2, SDC4, SDCBP, SDF2, SDF4, SEC13, SEC14L2, SEC22B, SEC23A, SEC23B, SEC23IP, SEC24C, SEC24D, SEC31A, SELENBP1, SELENOM, SELENOP, SEMA3A, SEMA3B, SEMA3C, SEMA3F, SEMA4B, SEMA4C, SEMA5A, SEMA7A, SEPHS1, SERBP1, SERF2, SERINC1, SERINC3, SERPINA1, SERPINA3, SERPINA5, SERPINB1, SERPINB2, SERPINB4, SERPINB6, SERPINB7, SERPINB8, SERPINB9, SERPINE1, SERPINE2, SERPINE3, SERPINF1, SERPING1, SERPINH1, SERPINI1, SETD3, SETD7, SEZ6L2, SF1, SF3A1, SF3A2, SF3A3, SF3B1, SF3B2, SF3B3, SF3B4, SFN, SFPQ, SFRP1, SFRP4, SGCE, SGSH, SGTA, SH3BGRL, SH3BGRL3, SH3BP5L, SH3GL1, SHFL, SHISA5, SHMT2, SHPK, SHTN1, SIAE, SIL1, SKIC2, SKIC3, SKP1, SLC16A1, SLC16A3, SLC1A5, SLC2A1, SLC38A10, SLC38A2, SLC39A10, SLC3A2, SLC7A5, SLIT2, SLIT3, SLITRK5, SLK, SLPI, SMAP1, SMARCC2, SMC4, SMOC1, SMPD1, SMPDL3A, SMS, SMTN, SNAP23, SNCG, SND1, SNRNP200, SNRNP70, SNRPA, SNRPD2, SNRPE, SNX1, SNX12, SNX2, SNX3, SNX5, SNX6, SNX9, SOD1, SOD2, SOD3, SORBS3, SORCS2, SORD, SORL1, SORT1, SPAG9, SPARC, SPARCL1, SPINT1, SPOCK1, SPON1, SPP1, SPRYD4, SPTAN1, SPTBN1, SRA1, SRC, SRGN, SRI, SRM, SRP14, SRP19, SRP72, SRP9, SRPX, SRPX2, SRRM2, SRRT, SRSF1, SRSF2, SRSF3, SRSF4, SRSF5, SRSF6, SRSF7, SSB, SSBP1, SSC5D, SSRP1, STAM, STAM2, STAMBP, STAT1, STAT3, STC1, STC2, STIP1, STK24, STK39, STMN1, STRAP, STRBP, STRN, STRN3, STUB1, STX12, STX3, STX7, STX8, STXBP1, SUB1, SUCLG2, SUGT1, SULF1, SULF2, SUMF1, SUMF2, SUMO1, SUMO4, SUPT16H, SUSD5, SVEP1, SWAP70, SYNCRIP, SZRD1, TAF15, TAGLN, TAGLN2, TALDO1, TARS1, TATDN1, TBC1D10A, TBCA, TBCB, TBCD, TBL1XR1, TCEA1, TCEAL4, TCN2, TCOF1, TCP1, TES, TF, TFG, TFPI, TFPI2, TFRC, TG, TGFB1, TGFB2, TGFB3, TGFBI, TGFBR3, TGM2, TGOLN2, THBS1, THBS2, THBS3, THBS4, THOP1, THRAP3, THUMPD1, THY1, TIAL1, TIGAR, TIMP1, TIMP2, TIMP3, TINAGL1, TIPRL, TJP1, TKFC, TKT, TLL1, TLN1, TLN2, TMA7, TMBIM1, TMEM106B, TMEM130, TMEM132A, TMOD3, TMPO, TNC, TNFAIP6, TNFRSF10B, TNFRSF1A, TNFRSF6B, TNPO1, TNPO3, TNS3, TNXB, TOLLIP, TOM1, TOM1L1, TOR1AIP1, TOR1AIP2, TOR1B, TP53BP1, TP53I3, TPD52L2, TPI1, TPM1, TPM2, TPM3, TPM4, TPMT, TPP1, TPP2, TPR, TPT1, TRAP1, TRAPPC3, TRHDE, TRIM28, TRIOBP, TRIP10, TRIP6, TRIR, TRMT112, TRNT1, TSC22D2, TSG101, TSKU, TSLIG1, TSN, TSNAX, TSPAN14, TSPAN4, TSPAN6, TSPAN9, TTC1, TTLL12, TTN, TTR, TTYH3, TUBA1B, TUBA1C, TUBA4A, TUBAL3, TUBB, TUBB3, TUBB4A, TUBB4B, TUBB6, TWF1, TWF2, TWSG1, TXLNA, TXN, TXN2, TXNDC12, TXNDC17, TXNDC5, TXNL1, TXNRD1, TXNRD2, U2AF1, U2AF2, UAP1, UBA1, UBA2, UBA3, UBA6, UBAP2L, UBE2D3, UBE2E1, UBE2E2, UBE2E3, UBE2H, UBE2K, UBE2L3, UBE2M, UBE2R2, UBE2V1, UBE3A, UBFD1, UBL5, UBLCP1, UBQLN1, UBR4, UBR7, UBXN1, UCHL1, UCHL3, UCHL5, UFC1, UFD1, UFM1, UGDH, UGGT1, UGP2, UPF1, URM1, UROD, USO1, USP14, USP15, USP39, USP47, USP5, USP7, UTRN, UTS2, VAPA, VARS1, VASN, VASP, VAT1, VBP1, VCAM1, VCAN, VCL, VCP, VEGFA, VEGFC, VIM, VLDLR, VMO1, VPS25, VPS26A, VPS26B, VPS28, VPS35, VPS36, VPS37C, VPS4A, VPS4B, VSIR, VSTM2L, VTA1, VTN, WARS1, WASF2, WASHC4, WBP2, WDR1, WDR11, WDR26, WDR48, WDR77, WNK1, WNT5A, WNT5B, XPNPEP1, XPO1, XPO5, XPO7, XPOT, XRCC4, XRCC5, XRCC6, XRN2, XXYLT1, XYLT1, XYLT2, YARS1, YBX1, YIPF6, YTHDF2, YWHAB, YWHAE, YWHAG, YWHAH, YWHAQ, YWHAZ, ZBTB18, ZC3H13, ZC3H15, ZC3H18, ZDHHC5, ZNF185, ZNF207, ZNF428, ZPR1, ZRANB2, ZYX

Column: mmc9.xlsx-age-assoc_secreted_proteins-Age-associated_secreted_biomarkers_in_hRPE_cells_Data_related_to_Figure_5B
Caption: Supplementary Table S5Summary of the functional analysis of the secreted proteins
Genes (54): ADAMTS7, ADD1, ANGPTL4, BPGM, BPNT2, C19orf33, CBS, CPD, DSG1, DSP, GPX1, INHBA, MGAT1, MGAT5, MMP3, MYEF2, PAPOLA, PHYHD1, POSTN, PSPH, RMDN3, RPL10, RPL13, RPL13A, RPL15, RPL18, RPL21, RPL28, RPL3, RPL32, RPL34, RPL7, RPS11, RPS15A, RPS16, RPS17, RPS18, RPS19, RPS2, RPS20, RPS25, RPS4X, RPS6, RPS7, RPS8, RPS9, S100A11, SGCE, SPARCL1, SPINT1, SRGN, TFPI2, TTLL12, YWHAQ
